Paper: PMC13740319
Source: Rummagene, which extracts columns of genes from supplementary tables. Genes are given as human symbols even where the study used another organism, and not in the table's order.

Column: 41467_2026_78453_MOESM1_ESM.pdf-0-Unnamed_0
Genes (6): NTRK2, CD68, MME, EPCAM, OGN, NTRK1

Column: 41467_2026_78453_MOESM3_ESM.xlsx-Supplementary_Data_11-Unnamed_5
Genes (66): ADAMTS2, CCN5, WNT2, DBN1, MMP11, GPX3, H2AP, NPW, CYP27C1, GPC2, ADAMTS7, SLIT3, NUAK2, NTN1, EPCAM, COL5A1, KRT17, PXDN, BDKRB1, TUBA1A, HAS2, ZNF516, NKAIN3, CRMP1, MEDAG, NR3C1, VGF, TNC, MMP10, CALU, SPHK1, PDPN, ISLR2, CD24, CD248, HOXD10, HOXD11, CAPRIN1, SMOX, DTX1, VEGFA, ADH1B, ANAPC16, FBN2, SLC1A2, PRSS12, TFAP2C, GABRE, CLEC4M, TH, UCN2, STRA6, DPYD, ALDH1A2, PLAT, SPOCD1, CD276, DIO2, TUBB2B, COL7A1, LBH, NRG1, KLK6, TNFRSF21, GRIK2, CBX7

Column: 41467_2026_78453_MOESM3_ESM.xlsx-Supplementary_Data_12-Unnamed_5
Genes (140): EPS8L1, LGI4, LIMS2, EBF2, TPM1, FILIP1, TNS1, C1QTNF2, DCLK1, PPP1R12B, CNN1, FBXL22, RASIP1, ACTN1, SPIRE2, ITGA11, DSTN, AOC3, SMOC1, EBF3, KCNMB1, NIBAN1, PLIN4, TBC1D1, MYORG, CC2D2B, TTLL7, NPAS4, GPIHBP1, PDE1C, CSRP1, UPK3B, LRRN4, MCAM, AEBP1, FBLN5, PHKA2, KCNQ4, JPH2, FAM107A, GPC3, LDB3, EPHA6, BMP8A, NHSL2, PDGFA, PRUNE2, PLP1, SOX10, MAP1B, GJA4, COX7A1, GALNT16, SGCA, RBFOX3, SORBS1, ACTG2, ADAM22, PTGES3L, PGM5, FLNA, TACR2, CAMK2G, MRGPRF, CLDN15, MDM2, MYLK, LPP, HMCN2, C3orf70, HPSE, MYH11, MYOC, SLCO2A1, CX3CL1, ITGA9, ACTA2, IRAG1, DYNC1LI2, MYOM1, PRG4, TSPAN18, MSRB3, ASPN, NRN1, YWHAE, SPINT2, MYL9, C16orf89, TGFB1I1, SELENOW, DACT3, APOLD1, DECR1, CSPG4, WFDC1, LGI2, CGN, UBE2E3, CPXM2, EDIL3, PLN, NES, CHI3L1, C1orf198, PDLIM7, MGP, NKD1, S1PR1, NFASC, PDE4D, CHRDL2, ARHGEF37, MPZ, TAGLN, DES, SLC22A3, SLURP2, PGLS, CALB2, ENO2, FILIP1L, FOXC2, ASB16, RYR3, DPT, LYPD1, GFRA3, IGFBP7, VCL, CC2D2A, PANX2, CASQ2, IGSF9, MST1, KCNG1, SYNM, PELO, KCNE4, TPM2
